Paper: PMC8831447
Gene lists read by software from the paper's tables and supplementary files (Rummagene). Names were converted to human gene symbols, whatever the organism studied; row order is not kept.

Column: cd-20-1851_supplementary_tables_suppst1.xlsx-Supplementary_Table_3-Supplementary_Table_3_List_of_scored_targets
Caption: Click here for additional data file
Genes (175): AASDHPPT, AP1G1, AP2M1, ARHGAP45, ARID1A, ATIC, ATP6V1B2, BCL2, CAD, CBFB, CCND3, CCNF, CDAN1, CDK13, CDK6, CEBPA, CENPC, CENPE, CERS2, CFL1, CLPB, CNOT4, COA5, COA6, COQ2, COQ4, COQ6, COX16, DAXX, DCTN1, DENND4A, DHFR, DHODH, DHX9, DLD, DLST, DNM2, DPF2, DROSHA, DYNLL1, DYRK1A, EEF1E1, ELL, ELOVL1, EMC6, EP300, ERCC4, FAAP100, FANCI, FARS2, FBXW11, FECH, FLI1, FLT3, GAB2, GCLC, GFI1, GOLGA6L10, GOT2, GPHRA, GPX4, H2AC14, H2AC18, H2BC15, H2BC18, H2BC21, HEMK2, HMBS, INTS6, IREB2, IRF2BP2, IRF8, IWS1, KAT7, KMT2A, LDB1, LEO1, LIAS, MAD2L1, MARCHF5, MED1, MED10, MED19, MED23, MED24, MEF2D, MEN1, MICOS13, MIOS, MRTFA, MTCH2, MTF1, MTHFD1, MYB, MYBL2, MYH9, MZT1, NAMPT, NBPF11, NBPF15, NDC80, NPIPB6, NUP153, NUP58, OGDH, PAICS, PCYT1A, PDS5A, PEDS1, PET117, PFAS, PFDN5, PMM2, PPIE, PPP1R12A, PRAMEF5, PSIP1, PSMB5, RAB5C, RABGEF1, RCOR1, RFK, RNF20, RPL13A, RPS6KA1, SDHA, SETD2, SGF29, SIK3, SINHCAF, SLC20A1, SLC38A2, SLC39A7, SLC5A3, SLC7A1, SMARCA5, SMARCC1, SMARCD1, SMARCD2, SMARCE1, SNAP23, SOS1, SP1, SPAG11B, SPI1, STAT5B, STK11, STN1, SYNCRIP, TADA1, TADA3, TAF6L, TEN1, TFAP4, TIMM29, TMX2, TRIM24, TRIM28, TRIR, TRNAU1AP, TSC2, TWNK, UBA52, UBE2D3, UBR4, UMPS, USP37, WDR24, WDR5, YME1L1, YTHDC1, ZBTB17, ZEB2, ZFP64, ZMYND8

Column: cd-20-1851_supplementary_tables_suppst1.xlsx-Supplementary_Table_3-Unnamed_1
Caption: Click here for additional data file
Genes (111): AASDHPPT, AP2M1, ATIC, ATP6V1B2, BCL2, CAD, CBFB, CDAN1, CDK6, CEBPA, CENPC, CFL1, CLPB, CNOT4, COA5, COA6, COQ2, COQ4, DAXX, DCTN1, DHFR, DHX9, DLD, DLST, DPF2, DPH6, DROSHA, DYNLL1, EMC6, FANCI, FARS2, FBXW11, FECH, FLT3, GCLC, GOT2, H2AC14, H2BC15, H2BC21, HEMK2, HMBS, INTS6, IRF2BP2, IRF8, KAT7, KMT2A, LIAS, MARCHF5, MED10, MED19, MED23, MEF2D, MEN1, MIOS, MTCH2, MTHFD1, MYB, MYBL2, MYH9, NAMPT, NBPF11, NBPF15, NPIPB6, NUP153, OGDH, PAICS, PET117, PFAS, PKD1, PMM2, PPIE, PSMB5, RBM5, RFK, RNF20, RPL13A, RPS6KA1, SDHA, SETD2, SGF29, SLC20A1, SLC38A2, SLC5A3, SMARCA5, SMARCD1, SNAP23, SPI1, STAT5B, STK11, STN1, SUPT7L, SYNCRIP, TEN1, TIMM29, TMX2, TRIR, TRNAU1AP, TWNK, UBA52, UBA6, UBE2D3, UBR4, UMPS, USP37, WDR5, YME1L1, YTHDC1, ZBTB17, ZEB2, ZFP64, ZMYND8

Column: cd-20-1851_supplementary_tables_suppst1.xlsx-Supplementary_Table_3-Unnamed_2
Caption: Click here for additional data file
Genes (160): AASDHPPT, AP1G1, AP2M1, ARHGAP45, ARID1A, ATIC, ATP6V1B2, BCL2, BRCA1, CAD, CBFB, CCND3, CCNF, CDAN1, CDK6, CEBPA, CENPC, CENPE, CERS2, CFL1, CLPB, CNOT4, COA5, COA6, COQ2, COQ4, COQ6, COX16, DAXX, DCTN1, DENND4A, DHFR, DHODH, DHX9, DLD, DLST, DMAC1, DNM2, DPF2, DPH6, DROSHA, DYNC1LI1, DYRK1A, EEF1E1, ELL, ELOVL1, EMC6, ERCC4, FAAP100, FANCG, FANCL, FARS2, FBXW11, FECH, FLI1, GCLC, GFI1, GNG5, GOLGA6L10, GOT2, GPHRA, GPI, GPX4, H2AC14, H2AC18, H2BC15, H2BC18, H2BC21, HEMK2, HMBS, IREB2, IRF2BP2, IRF8, IRS2, LEO1, LIAS, MAD2L1, MARCHF5, MED10, MED19, MED23, MED24, MEN1, MICOS13, MIOS, MRTFA, MTCH2, MTHFD1, MYB, MYBL2, MYH9, MZT1, NAMPT, NBPF11, NBPF15, NPIPB6, NUP58, OGDH, PAICS, PAPOLA, PCYT1A, PET117, PFAS, PFDN5, PLAGL2, PMM2, PPIE, PPP1R12A, PRAMEF5, PTMA, RBM5, RCOR1, RFK, RNF20, RPL13A, SDHA, SGF29, SINHCAF, SLC20A1, SLC2A1, SLC38A2, SLC39A7, SLC5A3, SLC7A1, SMARCA5, SMARCC1, SMARCD1, SMARCD2, SMARCE1, SNAP23, SOS1, SPI1, STEAP3, STK11, STN1, SUPT7L, TADA1, TADA3, TAF6L, TEN1, TFAP4, TIMM29, TMX2, TRIM28, TRIR, TRNAU1AP, TWNK, UBA52, UBA6, UBE2D3, UBR4, UMPS, USP37, UXS1, WDR24, WDR5, YME1L1, YTHDC1, ZBTB17, ZEB2

Column: cd-20-1851_supplementary_tables_suppst1.xlsx-Supplementary_Table_3-Unnamed_3
Caption: Click here for additional data file
Genes (48): AASDHPPT, ATIC, CBFB, CDAN1, CENPC, COA5, COQ2, COQ4, DAXX, DHFR, DHODH, DMAC1, DROSHA, DYRK1A, EEF1E1, ELL, EP300, FANCG, GPI, H2AC14, HMBS, IRF8, MARCHF5, MEF2D, MTHFD1, MYH9, NAMPT, PET117, PFAS, PFDN5, PPIE, PPP1R12A, PSIP1, RFK, RPS6KA1, SDHA, SLC5A3, SMARCD1, TEN1, TRIM24, TRNAU1AP, TWNK, UBA6, UBE2D3, UMPS, WDR5, YTHDC1, ZEB2

Column: cd-20-1851_supplementary_tables_suppst1.xlsx-Supplementary_Table_3-Unnamed_4
Caption: Click here for additional data file
Genes (145): AASDHPPT, AP2M1, ARHGAP45, ARID1A, ATIC, ATP6V1B2, BCL2, BRCA1, CAD, CBFB, CCND3, CCNF, CDAN1, CDK13, CDK6, CEBPA, CENPC, CENPE, CFL1, COA5, COA6, COQ2, COQ4, COQ6, COX16, DAXX, DHFR, DHODH, DHX9, DLD, DLST, DNM2, DPF2, DPH6, DROSHA, DYNC1LI1, DYNLL1, DYRK1A, EEF1E1, ELL, EP300, FARS2, FBXW11, FECH, FLI1, FLT3, GAB2, GCLC, GFI1, GOLGA6L10, GOT2, GPHRA, GPX4, H2AC14, H2AC18, H2BC15, H2BC18, H2BC21, H4C12, HEMK2, HMBS, IRF2BP2, IRF8, KMT2A, LDB1, LIAS, MAD2L1, MARCHF5, MED1, MED10, MED19, MED23, MED24, MEF2D, MEN1, MICOS13, MTHFD1, MYB, MYBL2, MYH9, MZT1, NAMPT, NBPF11, NBPF15, NDC80, NPIPB6, NUP153, NUP58, OGDH, PAICS, PAPOLA, PCYT1A, PDS5A, PET117, PFAS, PFDN5, PMM2, PPIE, PPP1R12A, PRAMEF5, PSIP1, RAF1, RCOR1, RFK, RNF20, RPL13A, SDHA, SIK3, SINHCAF, SLC20A1, SLC38A2, SLC39A7, SLC5A3, SMARCA5, SMARCD1, SMARCD2, SOS1, SP1, SPI1, STK11, STN1, SUPT7L, TADA1, TADA3, TAF6L, TEN1, TFAP4, TIMM29, TMX2, TRIM28, TRIR, TRNAU1AP, TSC2, TWNK, UBA52, UBR4, UMPS, USP37, WDR24, WDR5, YME1L1, YTHDC1, ZBTB17, ZEB2, ZMYND8
